Paper: PMC10847447 (part 3 of 4)
Gene lists read by software from the paper's tables and supplementary files (Rummagene). Names were converted to human gene symbols, whatever the organism studied; row order is not kept.

Column: 41598_2024_53422_MOESM5_ESM.xls-GSE127165-GSE127165
Genes (2460): ATP13A3, ZNF469, TTYH3, MASTL, IL33R, TEAD2, NELL2, PFKFB3, RNPS1, GSTM3, ENTPD7, CYRIB, SH3PXD2B, FTL, PIEZO1, VDR, GLIS2, TUBB, VBP1, SPP1, ARNT2, TPI1, TDRD5, HAVCR2, RPL22L1, NFIL3, UFD1, PCYT1A, GOLT1B, CHI3L1, CTSK, NLGN4X, DSG2, FN1, CCT2, TIMELESS, EMC8, CREG2, NME2, CMKLR2, C1QTNF6, SMC4, SENP5, C6orf141, SLC19A1, KIF18B, MARS1, HDHD5, PRODH, SLC38A1, HDGF, QSOX2, ATP6V1C1, FZD7, CEBPZ, PLK4, KDM1A, PSMC4, OLFML2B, IFITM1, THBD, CIAO2A, XPO1, DGKG, PNO1, PTDSS1, GLRX3, IFNLR1, SLC39A14, CCNA2, SRRM3, PCSK9, FXR1, NRBF2, PIWIL2, CDYL2, RAB6B, PRIM2, DGCR6, IL36G, DNMT3B, CTHRC1, CDKN2D, RGS4, MAP7D3, TUBB3, CD68, CEP19, CEP85, F2RL2, LY6K, BRCA1, NUSAP1, AP2S1, UBASH3B, PLB1, CENPI, PSMC3IP, POLA2, SH2D2A, LGALS7B, SMIM13, VEZT, ACAP2, E2F3, HES2, PSME3, NACC1, CD80, FMNL3, IGF2BP2, ZNF146, WARS1, GLA, XXYLT1, EZH2, PSMD14, NIFK, CDC27, MMP3, LRRC15, TRPM2, TAF1D, RAD23A, UNC119, JAKMIP2, GLRX5, MICAL3, SLC16A3, P4HA2, MMD, THSD1, EFNA3, KCNMB3, EIF2AK2, NUP37, TMEM38B, SHISA2, STON2, PSMD3, ADAM17, OLR1, TPD52L2, SNRPE, SRPK1, ACTL6A, CD58, PXDN, PHLDB2, FBXO2, RPL26L1, SASS6, AHSA1, MAGEA10, DST, ZNF385A, STK17A, H2AC13, POLD2, MACF1, SLC52A1, DCBLD1, PSTPIP2, CPSF3, NCAPG2, MMP15, MMP7, PAICS, LIPG, MTHFD1L, CARD10, HSPA2, PCDH19, CECR2, THBS1, PLA2G7, MTERF3, NTMT1, H3C4, MRPL11, MARVELD1, NCAPD2, SLC35G1, YEATS4, ACAN, PLEKHG2, CDCA4, MRPL21, NLRP3, CIAPIN1, AHCTF1, MAP3K20, KNL1, POLE3, MRPS6, POLD1, WDR72, LILRB4, GPI, TIGAR, CENPE, NME1, GNA13, PGAM1, KPNA4, CENPF, SKA2, C1QBP, CAPG, SLC2A1, NOCT, PUF60, CDA, FRRS1, MED15, PTPDC1, RIN2, TRMT112, OAS1, ITGA3, CDC123, CIT, CENPA, ST6GALNAC2, RBBP8, TGIF1, PAQR3, CHEK1, ARL5B, RAB7A, BYSL, MAPRE1, SOX12, ZNF280C, MT1E, NOMO1, DSG1, COL6A3, ADGRL3, FIBP, NIPAL4, PSMB4, NOP58, TNFRSF18, PDGFB, TFB2M, SKP2, PPIF, NXT1, RAB38, MACROH2A2, CDC7, LCE3D, TONSL, ABCD1, PSMC2, SKA3, COTL1, KPNA2, TTK, ANGPTL2, MYH9, TXNDC9, UBE2Z, BCL11B, DKC1, ATP13A5, POU3F1, NRCAM, PFN1, PSMD12, CEACAM19, SULF2, KLK9, ZFHX4, STRA6, IER5, RCN3, ZNF165, PARP14, DESI2, DLGAP5, METTL8, FBXO41, C12orf75, COX17, DNAJC2, MYO1B, FANCD2, MRPS24, PTGFRN, CIBAR1, DNAH17, TCEAL9, CLTCL1, SLC10A3, CDC25B, P4HA3, RAB23, THOC5, IFI35, TLR2, UCK2, NCAPH, MCM7, IFIH1, JPH1, TPST1, RAD54L, CAV2, ATP2B1, DEPDC1, RNF7, FCGR3B, PPT1, SLCO3A1, TNK2, OLA1, ANP32B, COL1A2, SEMA3C, IFI30, UBL4A, FSBP, ATIC, PLA2G4E, TRIB3, C8orf33, HAP1, TNFAIP1, NDUFS6, FBXL6, SLC24A2, EIF4G1, CDH2, GLI2, DGUOK, H1-3, SLC9A7, ZBED2, VANGL2, BIRC5, PTGES, HS3ST3A1, CCDC86, DTD1, LRFN4, PHF5A, HSF1, LUZP1, WDR53, TFG, CDK5R1, ZMYND19, PKM, KNTC1, EIF2S2, MRM2, PDIA5, USP14, NID2, NXT2, SMG7, PARPBP, GALNT2, GPN1, PA2G4, GLS, TCP1, MAP3K21, PLA2G4F, PLOD3, PRMT1, NOP56, POLR2H, NPM3, POLR1F, SGO2, MMP11, KLK5, HSP90AB1, HDAC2, U2SURP, PTGS1, DLX5, SIRPA, RPA3, SLC44A5, SCN8A, NAA50, HLA-B, PAFAH1B3, PSMB1, GPNMB, BCHE, ARHGEF39, CAV1, CCNE2, IRF7, SF3B4, LPCAT1, MPHOSPH6, COL7A1, ATP2B4, ATP6V1E1, HAPLN3, GSTCD, TLCD3A, PLEK, MCM3, CNTNAP2, ITPRID2, DCUN1D1, WDR91, FSAF1, ESYT3, TMEM45A, CHST7, RIF1, RSAD2, PGK1, GPSM1, IPPK, ZNF281, THY1, ABHD3, FOXE1, COL10A1, HSPA12A, ALDH1B1, SNX10, NUP205, CACYBP, CD300E, STC2, CDHR1, MRPL13, LTO1, PAX8, XRCC2, HECW1, PFKFB4, CERS6, PTPN12, EXOC6B, HMGA1, PSMC1, CBR1, NEMP1, ARL6IP1, MSANTD3, TNFAIP3, KIF3C, SPHK1, BLM, HOXA9, TNS4, DNMT1, SLC7A11, KRT6C, RAD51AP1, NCAPG, SIGMAR1, WDR75, PMAIP1, RRAS2, SLCO1B3, MAFB, XAF1, SLC6A15, AREG, MEAK7, PSMA2, ADAMTS6, LRPPRC, RELL2, PROCR, ASPN, SOX15, MARK1, NANP, FGF12, ERH, POP7, UBE2S, MDFI, DBR1, SFN, FKBP9, RIMS2, DEFB103A, JOSD1, ATAD5, FOSL1, BRIX1, NDUFB5, HRH1, HAUS8, ANP32E, PALB2, DDX39A, SRGN, TRIP13, RAB3IP, PTPRK, HSP90AA1, KIF2C, CDH8, GPR161, TENM2, RIPK2, BCL2A1, FPR3, CTSB, PDIA6, TFAP2C, MAP4K2, PSMA6, GLI3, CTSZ, NETO2, MRPL14, TENT4A, EXT1, SPOCK1, ACP7, SYT1, ARSI, MINPP1, RGS20, H2BC18, ATP6V1E2, MSR1, TMEM63B, HK2, CCDC51, XRN2, LRRC75A, ABCF2, TEX30, FGD6, GFM1, PCLAF, ATP6V0B, LYPD5, MBIP, NUDCD1, PC, ANKRD29, PRC1, CRMP1, SLC39A6, TUBG1, ABCB6, DSE, MIIP, HSPA6, TNIP3, PHLDA2, TGFB2, PCDH17, TEAD4, SMO, P3H4, PI3, XRCC6, FLAD1, NPNT, TRPA1, ENTR1, CCNB1, MSRB1, MOCOS, ARHGAP8, PACC1, ADAMTS12, MAGOH, WFDC5, PYCR3, C3orf52, STK3, SDS, ANKRD52, PSORS1C1, PPIA, TGS1, TCOF1, TRAF7, CDCA5, CDR2L, TGFB3, CHST11, FLG2, ZC3H12A, CDT1, ARL6IP6, NUDT5, RNF217, EGFL6, CENPM, ITGB6, EHHADH, CD44, BUB1, WNT2B, HMBS, SYT12, MSN, H2AC11, OSTM1, RPL35A, IARS1, HASPIN, CPXM1, SDR9C7, COL8A2, COL17A1, KRABD3, DTX3L, CDC20, MRPL36, HSPH1, SERPINB7, FLRT3, NUDT15, CORO1C, HSPA1A, INHBB, GAPDH, PML, SLIRP, NRG1, COL1A1, CALU, KIF4A, IER3, LHFPL2, GPR153, USP39, ZNF668, DHCR7, MEFV, BUD31, MFAP2, ALG3, ABCF3, LTBP1, GNLY, CCDC88A, OTUB1, TBC1D31, APMAP, TDRD1, EIF2S1, CSGALNACT2, KCNK1, PPP2R3A, RHOC, DNTTIP1, HPRT1, C18orf54, MAGEF1, SLC6A11, SPR, NRM, ATP2C1, DCAF13, PSMD7, CHST2, IGSF1, UBA6, TRPV3, MED27, UBXN7, NCF2, LGALS9C, SEZ6L2, HIF1A, RAC3, EIF4A1, LRRC42, GAS2L1, ENTREP3, ESCO2, SLC11A1, AIM2, RBP1, BRI3BP, MIS18A, FADS3, SUPT16H, PVR, MORC2, NR2C2AP, HCAR3, POU6F2, POLR1G, NCEH1, TMEM132A, RIOK1, TK1, ISG20L2, KLHL42, DNA2, LYAR, ARTN, IGF2BP1, KIF16B, FAM219A, LY6E, MB21D2, MAP7D1, RAD21, ALDOC, MELK, PDAP1, COPZ2, PES1, SHC1, BUB1B, APOC1, DHX34, UCHL3, PTRH1, WDR62, EIF3B, SNRPF, APBA2, ALOX12B, MYBL2, TES, TGFA, DPH2, PSMB9, IGSF9, ZWINT, PSMA7, CHEK2, AGPS, HILPDA, STIP1, CENPN, APOBEC3B, CDK6, FPR1, PLBD2, NUP107, CPNE8, GNAI1, BAZ1A, TSFM, TXNRD1, CD109, DEPDC1B, PXYLP1, LSM4, RNF13, SLC15A3, LRRC8D, AKR1B1, SCNN1D, PTHLH, KRT17, KIF13A, BRCA2, KCTD15, CGAS, B3GALT6, SLC5A12, ACVR1C, BNC1, DUSP2, AGRN, TAF5, GPR87, PDPN, SET, CDKN1A, SCUBE3, LAYN, CD177, KIF18A, ZNRF3, SLC6A8, DYRK3, TRIO, DEFB4A, SPAG5, VPS8, MX2, SERPINB5, BSG, ULBP1, ATAD2, MEST, ZBTB35, WDR43, SLC16A1, LIN9, SLC35F2, PALLD, TNC, DPP3, PSMD1, LRRC59, ENO2, NRAS, CCDC34, AKR1E2, GM2A, NOP2, FOXK1, YDJC, H3C13, CAD, PI15, GJC1, HCK, NAB2, GGH, TGIF2, CABYR, TICRR, BCAM, CKAP4, NDRG1, GABRE, ABCF1, HMGB3, TNFRSF12A, ADCY3, GJB3, ATP1B3, BAG4, PPAT, CDH3, CDC45, R3HDM1, SACK1G, HOXD10, RPF2, NPL, DYNC1I1, ISY1-RAB43, TNFRSF11B, NRARP, UCHL1, SACS, IFI16, BGN, FANCA, B3GNT5, PLCXD2, AKR1C1, CEL, CYB5R1, CXCL8, SLFNL1, ATP5MF, WDCP, NTAQ1, NRN1, PLEK2, CSRP2, PRKDC, NPR3, SLC38A2, RIN1, SEH1L, AGPAT5, RFC2, OLFM2, PKP1, BST2, PPP4R4, ODC1, ADAMDEC1, PLSCR1, FILIP1L, POSTN, DEPDC7, WNT10A, SCD, HTATIP2, FCGR3A, TBCCD1, TUSC3, LDHB, KDM1B, GSDMA, HR, XPR1, KRT1, COL11A1, CORO6, C5AR1, STAT2, CNGB1, ACP5, AGO2, PCDH7, SLC29A1, PSMD11, VCAN, SFRP4, MRPL32, OSBP2, RPP40, AKR1C2, CCND2, ECE2, GMNN, NDE1, GTPBP4, STRN3, ITGAV, STC1, PDGFA, FGF11, TYW2, MLLT11, C1orf216, NAB1, PRKAR1B, SOX4, GRIN2D, PGAP1, ABCA12, CEP170, TMEM54, MAD2L1, GNB4, RAE1, CELSR3, SERPINH1, EML6, ARSJ, PSMG1, EEFSEC, TTL, ANGPTL4, C21orf91, RRM2, MTDH, MRPS12, CHRAC1, OSGIN2, MTHFD2, ZC3HAV1L, MYC, ZNF695, EPSTI1, RFC3, FXYD5, GSDME, PTGES3, DDX18, CDKN2A, FKBP4, KLHL13, FREM2, FMNL2, TLR8, CHST15, DACT2, FOXK2, PLAGL2, F2RL1, PTPN14, NUF2, CISD2, CD86, EFNB1, DDX60L, HEPHL1, NFKBIA, GINS4, IL2RA, EPHB4, TAF13, RCN2, BASP1, EME1, CLMB, CD274, GPX2, LYPD6B, NMD3, MATN2, FERMT1, CPA4, HOMER1, ADISSP, CCT4, ACTN1, MEIS3, AP2M1, CUX1, XRCC4, SNRNP40, SRM, CKAP5, FEN1, LSM5, B4GALNT1, ADM, YES1, CDCA2, GBP5, ELOVL7, ENPEP, TRMT10C, MALSU1, TIMM8A, TTF2, PRSS21, C9orf40, PNPT1, HSPA5, LCE3E, EMC6, POLR2K, AAGAB, PLSCR3, AJUBA, HAS2, CHODL, LUM, GAS1, TPMT, CDSN, USP18, TMEM70, ID3, NEIL3, IGF2R, SGPP1, SFR1, H2BC13, SLC28A3, HHLA1, MMP19, SLC25A22, CKB, SRXN1, SPOCD1, IKBIP, SLC7A5, IRAK1, AEBP1, MMP9, SLC38A7, DQX1, CEP55, LMNB2, GPRC5D, MCM8, FABP4, BAK1, MMP2, SMPD4, ERVMER34-1, P3H2, PEDS1, LRP8, IRS1, MTCL1, PDGFRB, KIF20A, MTBP, KIF22, KCTD17, SPAG9, EFNA1, PUS7, TNFAIP6, OPN3, NEDD1, ADAMTS2, NFE2L1, RNASEH2A, CXCL14, SESN3, DYSF, DUSP12, PFKM, ETV4, LILRB2, BNIP3, MICAL2, EDN2, G0S2, YKT6, CENPH, ECT2, SNRPD3, HOXB7, ULBP2, MTFP1, FJX1, COL13A1, SPC25, PDE4B, TREM1, CENPQ, MIX23, ZP3, MTCL2, SNRPD1, DIAPH3, FOXN2, COCH, TTC4, EIF5A, HLA-F, FLNA, CYP24A1, ADAM23, TCF3, OSM, UBE2L6, SGO1, CLIP2, AKR1C3, PARN, CTPS1, RECQL, HDIP1, RCAN1, REXO4, OCIAD2, ADD2, MAPK12, NECTIN1, COL4A6, TRAM2, POGLUT2, FAM91A1, SAC3D1, ZNF74, SMTN, CERCAM, DNAH14, ASF1B, FURIN, WNT7B, TFAP2A, FCER1G, GAA, LYPD6, RASGEF1A, RFC5, TUBB2A, STX1A, DHX9, KDM5B, HIP1, PSMB8, COL12A1, LARGE2, TBL1XR1, EXT2, TAF1A, RBM34, POLE, CYP4F11, PPP2R2C, MRPS23, IFI6, TESMIN, CPSF6, IGSF11, CLIC4, P3H1, LAMA3, CKS2, TACC3, LRRC8C, MCM2, MCAM, ZNF598, RFC4, KTN1, COL22A1, PPM1G, KCNJ15, CXCL11, FOXN1, ADK, YWHAH, PAK1IP1, CCDC3, ITGB4, CIP2A, GTF2F2, RHEB, TANC2, BRMS1L, TMEM201, NOD2, RNF2, CHGB, PAX6, PFDN2, H3C12, MIMS1, HTR7, SNRPD2, CCR1, CRKL, GABPB1, ANKRD13B, AMMECR1, NREP, RPN2, APOL2, UBE2T, MIF, IGF1R, CENPK, FAM89A, ZUP1, SIAH1, NRSN2, OLFML2A, PLAT, MAZ, PAIP1, BMAL2, IFIT1, BMP1, SPRR2G, IPO9, FST, CSF3R, IGFBP2, COL5A3, RCC1, KIF11, TMPRSS13, ELF4, ADAMTS7, SLC20A1, LLPH, STIL, MED30, CEP72, ANKEF1, OASL, EIF4A3, SNRPB, ZNF367, COL5A1, COA6, HK3, CPT1B, TAF4B, COXFA4L2, MICALL1, CYB5B, CNIH4, RAP2B, KCNC3, IQGAP3, SLC3A2, SCN9A, CHML, RRP36, TUBB2B, CHAC2, MYH10, TGFBR1, DBF4, PARP9, OAS2, FSTL3, GMFB, DDX11, NOL11, TMX1, GPR15LG, SPRR1B, SINHCAF, PTH2R, PITPNM2, CHTF18, TM2D2, MYCL, GALNT14, UXS1, H1-2, CKAP2L, SQLE, MELTF, SLC31A2, BAMBI, OPA1, UBE2L3, INTS7, TYMS, VAV2, MT2A, NIPSNAP1, BRMS1, BZW2, PMEPA1, G6PD, YTHDF1, POLR1B, ANKLE2, INHBA, PTP4A3, DERL1, TPX2, PPFIA4, SNAPC1, LIMK1, ORC5, CCN4, IGSF6, SDK2, LSR, KIAA1549L, CCNE1, CDH13, CFAP20, PFN2, CYP26B1, IFI27L1, H2BC5, PCGF1, S100A7, SLCO1A2, CDCA3, BORA, RTKN, KLC2, HEATR1, OSMR, SNRPB2, AFF2, EFNB2, NIPA2, NDRG4, TCF19, SHTN1, EVA1B, KIFC1, CD200, KIAA0930, POP1, STMN1, PTTG1, NSUN5, SHCBP1, KIRREL1, TSEN15, WASF1, SEPTIN11, HACD2, TMEM97, FOXRED2, CHD1L, DPM1, PSMG3, PSMC3, NAA10, FSTL4, PFDN4, INTS13, GOLGA7B, NAV1, HGH1, FABP5, LAMB3, TAF2, RNF26, BCAT1, TMEM185B, GCLM, NLN, PXN, BATF2, DHRS2, NMI, DCTPP1, MFSD2A, ARPC1A, MRPS34, IFIT2, IFIT3, TSC22D2, PAQR4, KIF14, KLC3, LOXL3, FBN2, ZNF697, RPS6KA4, ADAMTS14, RGS1, NT5E, MAP7D2, SPRR2F, HLA-A, PTAFR, FASTKD4, TFDP1, MRPL58, PTK7, FYTTD1, IFI27, ITGA6, BRD9, AFAP1L1, NOX4, ZFPM2, WDR4, LIMA1, NUP155, PLAU, LAD1, SEC61G, SLC26A6, F2R, DDIAS, CENPO, ILF2, SOX2, COL5A2, MRTO4, MYO10, RMI2, KLHL5, IMPDH1, PRNP, MXRA5, SOCS1, ZNF267, STRAP, CTTN, ARL13B, TRIM69, SERPINE2, PPFIA1, ZFAND2A, TOP2A, MTFR1, PDRG1, TROAP, SPC24, HERC5, FZD6, PLEC, SAPCD2, DUSP6, BOLA3, SRC, CTSV, NTS, NUDT1, SULF1, OTULIN, MAGEA4, TCHH, H2BC15, FGFBP2, CDK4, H2BC4, SLC36A1, LRAT, AUNIP, ICAM1, CALML5, C1orf74, PTMS, PRIM1, EDN1, SLAMF8, PLA2G4D, H2BC12, DTYMK, FADS1, SLBP, TOP1MT, CDC6, URB2, H2BC11, LGALS1, CFL1, CCT7, CCDC137, WDR5, UTP14A, JPT1, NCKAP5, FAM43A, DNAJB5, POTEF, GAREM2, FAT1, H2BC21, UTP4, GUCY1A2, CACNA1B, GPC1, CEBPB, DCLRE1B, TPM4, KLF7, FANCI, KRT5, ADAM8, STRIP2, ZYG11A, COL24A1, SLC38A11, AEN, SLC52A2, TMEM14A, PPP1R14C, ANXA5, PGAM5, DEGS1, NOLC1, RAB3B, MEX3D, CMPK2, SLC35E4, PTGS2, RIMS3, HSP90B1, NCLN, DARS2, CHN1, HCFC1R1, HAS3, PYCR2, UBE2V2, SLC9B2, FKBP14, UNC5B, MCUB, PPARD, DIPK2A, BAG2, GGCT, DNAJC9, PIP4K2C, PANX1, TMSB10, IL36RN, MRPL18, PLA2G4A, FGD1, FKBP10, ADAM10, CHST3, H3C14, KYNU, AHNAK2, NDUFA12, NSMF, XPO5, PGBD5, PCDHB11, RPE65, H4C11, LRRC8E, H2AX, SNRPC, LMNB1, MSH2, TTC7B, CCT3, RELB, SERPINI1, TMEM64, PSMD13, ERAL1, NRIP1, LRR1, LOXL1, MFGE8, IL1RAP, FAXC, COL3A1, HOMER3, P2RY1, UGDH, JARID2, NMB, GCSH, RAB34, BLOC1S3, GAS2L3, COMMD2, CASP1, GTF2E1, TDO2, RGS2, ICOS, YEATS2, NCR3LG1, SLC44A1, YRDC, WFDC12, TIMMDC1, RECQL4, COL4A1, IL1B, STXBP5L, HELZ2, DAP3, AP3M2, LIMS1, LCP2, PPFIA3, GMPS, SMAD7, PYGL, POTEI, MCM6, TRIM47, CXCL9, POLR2G, MTMR11, PSMD4, CSPG4, OTUD6B, CXCL6, KLRG2, INF2, GCLC, LRRC58, SLC4A3, COL6A1, BEX3, TDG, SLC9A2, SORCS2, SENP1, PIGA, MFHAS1, H4C3, CCDC77, LIN7A, CYP27C1, NIPA1, LRP12, RFLNB, PLAUR, KRT75, MAGEA6, NTM, CPAP, SH2D5, ZC3H12C, CHORDC1, YWHAG, CCNF, TYROBP, TFPI2, SACK1B, SAE1, EFTUD2, ESF1, ANO1, KLK14, AURKA, PCGF6, H3C15, DDX21, APOE, ERF, PSME4, HSPD1, SUMO3, ARHGAP11A, ADGRE2, CTSA, KIF23, ME1, LSG1, UPP1, ANO6, CD276, RUMY1, KLK6, XPOT, DACT1, SEM1, TIGD5, CDCA8, AKR1B10, COL6A2, MOB1A, EBNA1BP2, CLCA2, MYNN, EXOSC5, MRPL47, TSPAN18, ADAR, AIMP2, RAI14, BRF2, PLEKHG4, ETV5, DEK, ABCC1, LAMB1, CEP152, TMEM184B, ARMC1, AGTRAP, UTP18, COA7, GBP1, LSM1, NUP62, UBE2C, EXOSC4, MXRA7, TPCN2, ABCE1, EXO1, IER5L, CBX1, MNDA, NDC1, PRKCI, EHD2, RPUSD1, PCDHB14, MAPK6, DYNLT2B, DDX49, KRT10, LAMP3, NRIP3, SENP2, GPR176, TMTC3, SMS, STEAP1, GPR68, HS6ST2, SKA1, SCPEP1, EID3, CBX8, GINS2, SPRY4, FLRT2, ZNRD2, VEGFC, JUP, ARPC5L, SRPK2, PDCD5, NABP2, CCDC150, KNSTRN, KRT6A, CENPU, TUBA1B, CXCL1, TMEM44, MFN1, FANCB, NIP7, WNT5A, GLO1, DHX33, CTSC, CST1, BTG3, SPAST, PKMYT1, ADAM12, CSMD2, SYCP2, MLF1, RELT, FCGR2A, DVL3, TATDN1, APP, MDGA1, AMIGO2, DSCC1, MCM4, ACOT7, SERPINB4, TUBA1C, ANKRD62, FZD1, RPA1, KRT14, S1PR5, LAMC1, GREM1, KLF10, PRPF4, SPINK6, CNBP, TOMM5, EIF5A2, PIMREG, DDHD1, SV2A, HMGA2, PSPH, POLE2, C11orf24, APOL1, SLC39A4, NEK7, NCBP2, NPC1, CHSY1, TMEM106C, RNF144A, EXOSC2, TIPIN, EXTL3, SEMA6D, POTEG, ZNF593, ENAH, TRIM28, RIGI, COL4A5, USP31, TOMM22, FBXO45, NCS1, HMMR, EPHB2, VRK1, NAXE, NKD2, LSM2, ATF5, NDC80, TSN, ITGA11, PLXNA1, PIGX, CALB1, ASAP1, POFUT1, ARHGEF4, KRTDAP, PPP1R18, UBE2Q2, ASPM, SELENOT, TM4SF19, E2F4, BICD2, RGPD2, TWNK, ZFP64, SLC41A1, BANF1, COLGALT1, CCDC8, SLC25A17, NCAPD3, DGKI, BMP2, DPP4, PATL1, COL18A1, PAFAH1B2, CLCN2, FRS2, RNASE7, SELENOI, POMP, SNX5, RAB31, PRAME, H2AC7, FTH1, FAM111B, NOL10, MRPL28, SLC38A5, RPS6KC1, IMPA2, ANKRD50, SSRP1, RAN, ROR2, MSC, IGSF3, PAK1, ACD, FANCG, CBX3, RNMT, PLOD1, PDLIM7, SLC12A8, MAGED4B, TDRP, DDIT3, SPTSSA, NPLOC4, DLGAP4, AMZ1, SCN2A, DSC2, LAMC2, AJAP1, MAP4K4, C12orf56, GJA1, PNLIPRP3, IFITM3, SPARC, COX6C, CLSPN, PRR9, TOPBP1, PERP, TAGLN2, AARS1, ERCC6L, PBX3, FNDC3B, TYMP, DNAJB11, CYCS, SCN3A, FEZ1, PPIL1, METTL5, HSPE1, ID1, SEMA4F, CCNB2, RAB32, SLC5A6, STK26, FIGNL1, LACTB2, CAND1, TNNT1, SKIL, USP5, COL4A2, CXCL10, TTYH2, RAD51, MRPL12, HROB, MAGEA3, B4GALNT4, GARS1, WDR76, DPY19L1, UQCC4, DLGAP1, RACGAP1, NT5C3A, UBA2, RCC2, CSE1L, AQP9, GDA, B4GALT2, MNMIP1, GALNT13, CCN3, ENO1, ENOPH1, EVA1A, GART, TMEM117, PLEKHA1, H1-4, GFPT2, PLS3, VMP1, NKRF, DDX28, POLQ, HDGFL3, GEM, DDX31, ILRUN, SERPINA1, PPP1R14B, E2F6, CYP26A1, GRINA, CA12, DKK1, DCUN1D5, SLC47A2, PBK, RFWD3, COX6B2, DAPK3, CHAF1A, YBX1, MMP10, FRAS1, TET3, JAG1, PLAG1, TSR1, ORC1, VEGFA, BCL2L12, BICD1, NEK2, CHSY3, ATAD3A, CDK1, KIF15, BOLA2, UAP1L1, SLC20A2, SLC2A3, S100A12, RPL39L, NLRC5, ALPK2, CTNNAL1, GPATCH4, SIAH2, CEMIP, HAUS6, MPP3, MMP13, HACD3, PSMB5, RAD54B, C4orf46, GTF2E2, LYPLA1, TAP1, SPIRE1, PSMA1, GDI1, NFKBIE, CTLA4, TNFRSF10B, TMC7, METTL1, IFI44, RAP1B, CD320, IL32, FBXO5, MYO7A, PLEKHG4B, MMP14, ASPRV1, P4HA1, KRT6B, ZNF707, WDR18, NUTF2, NUP85, DCBLD2, LSM12, NUAK1, POMK, SFXN5, SEMA7A, SCHIP1, PRR11, USB1, AFAP1L2, CHCHD2, S100A7A, ITGAX, H1-0, VCL, CKLF, RBL1, PGLYRP4, FAM131A, AUP1, ITGB1, HYCC1, GADD45GIP1, KCNQ5, IRF6, VSNL1, NRP2, NTRK2, GRIA3, RAB12, TARS1, PLA2G3, DUSP10, CDH24, PTPRE, PRTFDC1, PITPNB, SENP3, PNP, ACLY, KCNS3, KIF7, RADX, DENR, YJEFN3, SERPINE1, LOXL2, NAE1, PSMD2, TINAGL1, PSMA4, SEC23A, SGIP1, YIF1A, CDKN3, CYP2S1, POLR3G, RUVBL1, RAG1, MZT1, TIMM17A, STARD4, PRMT3, CALD1, PIF1, ABCA1, CKAP2, SCRN1, THOP1, GJB6, RRAGC, CEBPG, SPDL1, SUGCT, PYCARD, MYO3B, EIF4EBP1, GPC3, TCFL5, PARP1, FADD, CDK2, ORC6, H1-5, LAMA1, RIDA, IL1A, APBB2, IGF2BP3, MKI67, TENM3, NOP10, SPINDOC, DDX60, KIF20B, GALNT18, COL8A1, PSMB7, PGP, PLK1, CMIP, ZGRF1, SUV39H1, MCM10, ADAMTS20, ACSL4, MAPK8IP2, H1-10, BPGM, FAP, SAMSN1, ACVR1, GDPD2, MRGBP, LAGE3, SHMT2, IFI27L2, TSPAN9, TMEM86A, AP1S1, ZNF639, NMNAT3, ALOXE3, CLEC5A, CCT6A, MYO5A, PSRC1, BOLA2B, GTF2H3, GJB2, UMPS, AURKB, BID, DSN1, ABL2, TMEM200A, MRPS17, MCM5, JAG2, NID1, CENPL, GSDMC, NSD2, H2AC20, PARP12, THBS2, TGFBI, SACK1H, MEX3A, GOLIM4, C1QTNF5, KCNMB2, RTP4, FLVCR2, CDCA7, PRKAB2, SLC39A1, ARRDC4, E2F7, S100A2, CBX2, IFI44L, HMCES, PLOD2, ANK1, GNA12, CKS1B, GLIPR1, DSC3, CASK, SMOX, TFRC, NMNAT2, FNDC1, H1-1, DIP2B, MRPL15, CYP19A1, UNG, CDH11, CTSL, PARL, SGK1, RANBP1, PGF, TAF6, PDCD11, COL27A1, SPEG, CLEC12A, GTSE1, ADA, HJURP, FBLIM1, RPP25, POLR2D, DSC1, TRPC6, HORMAD1, MRPS2, IRX4, GPX7, FKBP1A, GSTO1, MET, STX6, OAS3, F11R, PTPRD, LOX, TRMT6, SLC15A1, HMGB2, CPT1A, SPRR2B, RNF168, PIK3CA, HMOX1, CCL20, GGT1, TUBA4A, ADSL, CAMSAP2, NDUFB9, LAPTM4B, CDC25A, EMILIN1, DTL, SPRTN, IL12RB2, POC1A, ABCC4, KLHL24, HLTF, TPBG, SNAI2, HENMT1, WASHC5, SLC1A4, ARPC1B, PSAT1, MGME1, PPME1, CCT5, RSRC1, METTL26, SPRR2D, PDCD10, MED10, MRPL51, MAGED4, OPLAH, CREB5, SSB, CLEC7A, ISG15, BUB3, S100A3, MAP2, H2AZ1, YWHAQ, CASP14, DUSP7, SLC25A32, UGT8, DMKN, VMA21, SF3B6, ITPR3, LGR5, COL16A1, ZWILCH, TP63, FAT2, SLC7A8, TCEA1, LRIF1, CMSS1, TBX18, GJB4, RRM1, H4C8, SNRPG, BRIP1, SPRR2E, EGFR, FANCE, MMP1, CDK14, TNNT2, MAD2L2, MX1, SHISAL1, IGFBP3, RHBDD3, CENPP, FADS2, TNFRSF10D, PGBD1, PCNA, EPCAM, DRAP1, SEPHS2, TIMM10, DCUN1D3, KIF26B, DHX36, ITGA5, ABCC5, SAAL1, PDP1, HES4, MRPS15, FOXM1, CHAF1B, ADRM1, CAPRIN2, KIFC3, TNFRSF6B, TWSG1, MRPL17, GINS1, PSMB2, OSGIN1, RANGAP1, STAT1, HOXD11, SLC2A6, EDIL3, ADAM9, PAK2, GINS3, USP35, SDHAF3, FPR2, KRT16, KIAA0040, SAMD1, NSUN2, MRPL3, ATR, CXCL5, HELLS, IL24, B4GALNT3, H2AC21, CABLES2, GPRIN1, OLFM1, ANTXR1, PTPRZ1, E2F1, MSH6, AMTN, LACTB, TXNDC12, RNF19B, ACKR3, HAT1, KLHDC7B, TAP2, WDHD1, SMC2, EGLN3, CCL22, FSCN1, TOMM40, FIRRM, LYSET, CLDN1, CENPW, PLD3, RRS1, ANLN, ALYREF, CNTN1, AXIN1, KREMEN2, HTRA3, TRIM59, MEGF10, FFAR2, PLEKHA8, DNAJC19, LDHA, YIF1B, H2BC26, POTEE, H2AC25, TGFB1
